Gene lists read by software from the paper's tables and supplementary files (Rummagene). Names were converted to human gene symbols, whatever the organism studied; row order is not kept.

Genes (623): E2F4, CDKN2A, ARRDC2, TSPAN3, ZNF571, MRM2, UBXN11, FZD2, PTX3, POU5F1B, UBIAD1, PCDHGA10, MC1R, GAL3ST4, CYP4F12, CMTM2, ABCC5, RER1, SERINC2, HLA-DQB2, POP7, PCDHGA6, CEP85, MRPL10, ZSCAN29, PHETA2, ZSCAN12, P2RX6, HOXB3, NCOA7, IGSF22, NPDC1, NLRP2, ZNF318, DBF4B, NUDT1, BBS2, ZNF683, PPIE, KIF7, EHD4, TYMS, DSCC1, ZNF496, CFAP68, TCIRG1, MAZ, ACYP1, KDF1, PTPRH, ITPKC, GRPEL2, ZNF165, CD3D, ZNF529, FCMR, ISG20L2, MAMDC4, MICA, PILRA, PPL, FHOD1, CYP2D6, ASCL2, FBXL8, SPATA24, S100A1, NBPF15, ADPRH, INTS10, GUSB, METTL14, TAS1R3, FAM219B, NIPSNAP3B, HES4, ZGLP1, RNF112, SPTBN5, USO1, CD48, ARHGEF4, MFN1, PPAN, INTS8, B3GALT6, ZNF783, DDX39B, AJM1, DISP3, CLMB, SCNN1D, GIMAP1, KIR2DL3, TTC9C, UBASH3A, PBLD, EGLN2, RNF157, SPATA2L, TMEM209, RAB11FIP5, FN1, CCDC102A, IL24, NDUFAB1, FAM161B, SPATA32, PEAK1, MOCS1, PCOLCE, ZNF584, ZNF260, MSL1, PCSK5, DUSP8, EFHD1, EPHB4, ADHFE1, CPA5, ZNF613, ZNF132, SEC24C, SSC4D, ZNF567, WDR88, CFAP276, CCNL2, BMPR1A, ZKSCAN3, THOC6, TNNI2, COX5A, GSE1, DVL3, CCR5, KCNQ1, LAIR2, ILDR1, ZBTB21, DIP2C, ZNF875, CYP2B6, DAAM2, TRIM5, YWHAG, ATAD3A, AGO1, MOSPD3, FCHO1, H2BC17, AP1B1, LOXL3, CES4A, POFUT4, SDF4, IGFBP3, TNF, SERPINB10, INTS5, TMIE, NTN5, TRPM5, PDCD7, C2CD2L, PFKM, KIR2DS4, IFT80, ACSF2, PPARG, PADI2, SNX8, ZNF304, EHMT2, MLLT3, TRIT1, PLIN1, CUZD1, EXOC3, TAF1C, AP3S2, PDE8B, PSD4, FAHD1, FANCA, BMP8B, FANCD2, PCYOX1L, SERPINI1, CLIC1, SNX15, OPA3, AMT, ZBTB18, PSRC1, ADCK1, SPN, PPP1R3E, TRIM22, SLC1A4, ZNF311, ICA1, YIPF1, MLH3, CCDC47, C8G, DNAJC18, C1orf174, PILRB, SNW1, EVA1C, SYDE2, ABCA2, PROB1, NUTM2B, HCST, RPL11, NRSN2, SPTLC2, TSSK6, RRS1, MIOX, TRIP4, GPER1, ALOXE3, RAF1, HLA-DMB, DNMT1, CD59, NACAD, SRPK2, SPIRE2, ATP6V0E1, AMIGO1, ATG7, SCN8A, MYCBPAP, COX17, CXCL9, MAP3K3, TLCD1, SPOCD1, RDH13, PLEKHG3, MCCC1, TBC1D30, TPPP, BRF2, GPATCH1, C1QTNF12, TMEM97, ZSCAN16, SPATA20, LSS, CD244, EIF2B2, DHDDS, PVRIG, LYAR, RAB43, ZNF669, SLC22A16, FBXW5, MYCL, HEXD, CATSPER2, TNNT3, P2RY11, SLC25A15, YJEFN3, ZNF383, DCHS1, SERPINB8, EFEMP2, PIGS, SSBP3, NCR1, ITPRIPL2, WDR86, UBAP1L, ZFP82, H1-7, FAM114A1, PEX11A, ASB16, DTX2, LAT2, GSTM2, BSCL2, ZNF174, MROH6, POU5F1, NAPRT, RPS2, DDR1, FTSJ3, CRADD, SCAMP2, GPRIN1, ZKSCAN4, ATAD3C, CD52, MYO7B, ZNF350, ZSWIM8, LY6G6F, DRAXIN, KCNA6, SHFL, LYNX1, WDR54, RPS5, TBKBP1, AFDN, FGFR1, PDCD1LG2, CD81, ANPEP, CNPY4, MPP2, IRF2BP1, CLDN15, WDR6, NLE1, MAST4, ZNF263, NR5A1, SPTB, ZC2HC1C, LMO7, GATAD2A, ZSCAN25, MTFMT, SERTAD1, VDR, SNAP29, CMTM3, MZF1, PPARGC1A, MEGF6, RPS21, TMC4, COL9A3, CCR4, PHPT1, CYP3A5, SLC16A10, LTA, ALS2CL, OLFM2, CHMP2A, MAPKBP1, KLF3, TRAPPC2L, PCED1B, TMPRSS3, IGIP, NDUFA13, NLGN2, MTMR14, RABEPK, S100A13, MT2A, EPS8L1, PRKCH, MAP1A, NLRP7, PCDHGB6, LBX2, SSU72, NUB1, TMEM63C, TNFRSF4, STAG3, DDO, FAM171A2, ACTR2, ADGRA2, SOX12, SNAPIN, SRRT, TAF7, CD180, FAM234A, ZNF577, NDUFS8, TCAF1, SERTAD3, SEMA4F, ADAM11, OLFML2A, MAPK7, CTSW, SLC25A16, BRK1, NYAP1, H4C12, NDST1, AGFG2, PPP1R35, CES2, EIF3G, TNNT1, CD86, PGBD1, MAD1L1, ARHGAP44, MAPDA, ZNF585B, CD40, TCF25, RPS6KL1, PFKFB4, SLC17A9, HSDL1, SIPA1L3, LRCH4, KIR3DL1, CACNG8, VWA7, CD3E, POLDIP2, USP13, MASTL, TRIM27, LILRA5, USP40, DMPK, MKRN2, UEVLD, TAF8, MAPKAPK2, PLEKHF2, HCN3, PGF, CRELD1, MEPCE, ADGRG5, ERGIC1, CCRL2, WSB2, C3orf62, UBE2M, SMDT1, GDPD5, S1PR5, ZP3, ZNF641, PPA2, TSEN2, CD3G, C2CD2, ASL, PHLDB2, CRYBG2, PAXX, SH2D3A, AMIGO2, COQ6, MXRA8, IFT25, ELAC2, SLC12A9, PLEKHA4, RAB4B, TMEM59, CYB5R5, TFR2, MRPS34, DPM3, IDO2, PLXNB1, ICAM2, DNAJA4, PRPF31, CHTOP, UGT2B11, GIPC1, WSCD1, ENOSF1, ZNF300, ATG9B, UPK3B, PSMA8, PYCR3, CBFB, CCDC71, C2orf81, DNAI3, NBPF3, PSTK, RBM28, MAP3K10, AMPD2, SFRP5, IK, HAGH, EME2, IL10RA, UMODL1, GIMAP5, CYB561D1, LRRC42, PCDHGA7, IRF8, IL17RC, NOS3, VSIG10, KIR3DL2, NUMBL, GABBR1, RPLP2, CSGALNACT1, SLC22A17, ABHD10, REG4, CLTCL1, DBP, UNC119, KCNH2, CDK10, IL16, VPS9D1, TNXB, MKNK1, KIF22, LCNL1, GEN1, COL18A1, COL6A3, ANKRD27, ABCG1, TRIM6, QPCTL, DEF8, RTN1, SYNGR3, PTGDS, STARD5, ZCWPW1, ARIH2, SLC41A3, LY6G5B, SOX15, PCP2, PCIF1, MRPL18, LENG1, MLKL, PKD1L1, ZSCAN9, LILRB1, TMEM208, EFNA1, SLC27A5, TATDN2, ASIC3, MT1E, USP54, IKZF3, LENG8, SV2B, MRPL20, ANGPTL6, HOXB2, SS18, MTHFSD, TLR1, TMEM39A, PLCD3, POLM, NME3, TK2, TSC22D4, PELO, ZNF649, POLR2D, HOXB4, DHRS3, SCAMP5, FHL2, SIAE, HPCAL4, DYNC1LI2, LEP, CEP89, GZMB, TARS1, RPL18A, STX18, HLA-B, NAAA, TLR10, CNKSR1, ZNF793, PTGR2, COX4I1, KIR2DL1, GID8, QRICH1, PLEKHH2, MIB2, METTL2B, CEP68, ANKRD9, ZBTB12, ZNF541, ZBTB6, WDR55, PROCA1, LTBP4, GARIN1A, RTKN, NDUFA3, ALDH3B1, ATP5MC3, ADGRG1, EEF1D, TNFRSF18, TRIM28, ARPC5L, SLC39A11, C6orf47
Column: epi-11-1487-s2.xlsx-Table_S17-Unnamed_2
Caption: Click here for additional data file

Genes (1968): TNFRSF4, MRPL52, MMP11, PGBD5, WIPF2, MYO9B, FKBP5, TMEM184B, CLUH, XYLT1, ARL10, AS3MT, LRFN2, PIEZO1, SPG21, CXCR2, PLIN1, ZWILCH, RAPGEFL1, NCR3, ADSS1, AMACR, XKR7, COPZ1, MLF2, STARD3, TULP4, BLM, LMBR1L, C16orf96, IL24, SAPCD1, EBNA1BP2, SPATS2, PFDN6, CCT7, ST6GALNAC6, PPFIA3, AGO2, ZBTB42, RHBDF2, RPLP2, ELP5, ADARB1, RABL6, SFI1, EMILIN1, VEGFB, TESK2, CBR3, CHML, C4A, SUOX, CCR7, ITGB7, CYSTM1, CRACR2B, RCCD1, GATD3, PLEC, AMT, NPLOC4, RFC4, TEPSIN, GNAO1, CHST11, ARMC9, TIMCC, SIPA1, ITGAM, LDHB, POLE2, SLC4A1, GPR55, DHRS7B, HLA-B, HYAL2, NLE1, DPEP2, C1orf56, TNFSF9, CCDC85C, ANKRD10, IGSF8, SLC22A17, SNX21, SIRPB2, RBM15, SDHA, STK38, PYGO2, USP44, NUP210L, MGMT, MAP1LC3B, DLG4, MSL1, GARS1, MUC1, ZNF385A, RPRD2, RPL23A, CFAP157, SEPTIN1, CANX, BCKDK, FCHSD2, PAOX, PPP1R16A, FPGS, HLA-E, USP6, SNPH, POLR1A, CFL2, BACH2, GALNT6, CD151, HOXB4, PRADC1, EMC9, GBGT1, TMEM127, TTC34, LY6G5B, SNAPC4, SRR, B4GALT2, BHLHE40, ENO3, SLC24A4, SEC61A1, GPM6A, GEMIN5, RNF41, ADCY9, ANKRD13D, LGALS4, NKG7, MAMDC4, BMPR1A, ZNF512B, YPEL3, PIK3R3, OPLAH, SOX15, SASH1, PROB1, SOX13, SERPINF2, CLEC9A, ARHGEF12, CYB561A3, HERC3, ELOA, LY6G6C, PKD1L1, CSRP1, NAXD, TDRKH, FTL, SLFN5, PKMYT1, NKAPL, C1orf174, NDN, ANO8, IRF8, RASGEF1A, TNFRSF14, LYPD6B, LY6G5C, S100A10, CD70, NMRAL1, C11orf21, LIMD1, PVALB, TNFRSF10C, BMP8B, RUFY4, HSPA1A, MAN1C1, FBXL5, IGFBP4, CUX2, SERTAD2, HES1, HCN2, NUCB1, HOXC4, RACK1, DSCAML1, HIBCH, PXN, TMBIM1, MEST, OSBPL6, CRTC3, INTS5, CREB3L4, RPA1, TFEB, RNF5, ANKRD54, C1orf50, ZNF274, RGCC, FAM131A, UROD, P2RX7, OTUD7A, CHD3, NGFR, SDC1, NHERF2, FLT1, STRADA, RANBP10, IL27, SNX27, ARL6IP5, IGFBP6, ANAPC16, CEP72, HMOX2, HIC1, AGFG2, TTLL10, VARS2, NACA, LTA4H, SNX20, PHLDA3, MRPL35, TESC, EHD3, CRELD2, TEF, GNLY, NPTX1, ANPEP, TRPV5, RNASEH2C, SOAT2, CLASP1, TPRG1L, ADAP1, MEGF6, NDUFB10, DIDO1, HOXA1, CD200, ZNF48, SACK1H, RAMP1, DDX27, ATP6V1G2, CTDNEP1, FSD1, CC2D2A, BOD1, RORC, CTSK, ACER3, CYP17A1, LTB, DNM3, MICB, SRCAP, SIGLEC12, DNAH6, RALGPS1, GATA3, RO60, PSMB5, VMAC, AGER, SYNGR3, INSIG1, PIGZ, ZNF12, INPP5D, DYM, HOXA9, PLCB2, PBX2, CTSW, CLDN20, METRNL, P2RX4, GTSF1, PLA2G2C, SFXN2, AURKB, FURIN, RBM20, HLA-DPA1, MEF2C, ATXN7L3, BAZ1B, EIF4E2, ATF6B, EVI5, NFE2, KCTD17, ZNF740, EXT1, DHDDS, HPS4, AP2M1, KIR3DL1, LY9, NYNRIN, POFUT4, SCRN1, TSTD1, IZUMO4, ANKRD23, CCDC50, CPA5, SLC25A33, TUBB, CISH, ARHGAP30, MRM2, IRAK2, C19orf84, SFXN5, SPOCK2, SRSF5, COPS7A, HTR6, HMGB2, PIM1, ITIH4, TRIM46, MSR1, FAM76A, RNF227, FAAH, ZNF184, FBXW2, SLC4A8, TACC1, H3-3B, DOCK6, AGRN, TRIM41, EML2, RIPK1, SURF6, GJA3, DIXDC1, MYC, RECQL5, SNAPIN, SEZ6L, PIAS3, HSD17B14, WRAP53, NFATC1, SIRPD, MEOX1, PARP4, CCDC170, GPR157, DEAF1, PCDH9, TPPP, SP110, LRRN3, IER3, TGIF2, ULK3, KRT18, UBE2F, ANKRD24, FAM89B, ERBB3, IGF2, PSMD2, ADSL, FLYWCH2, ADAM9, IFRD2, TFAP4, ATPAF2, MRTO4, RASSF1, EIF3CL, PARP3, TET3, CPT1A, SLC66A1, PHKG1, ALOXE3, SCO1, PLD2, RCBTB2, MGRN1, KHNYN, MSANTD1, TATDN2, RPL28, OGFOD1, ICMT, DUS2, ASPRV1, TSNARE1, CBX7, MICALL2, RBM5, KPTN, DNAJB12, EPN2, C12orf57, LTB4R, ABHD16B, TRIM28, UCN, CPAMD8, FBXL6, MS4A7, PPP1R14B, MACROD1, GNB2, COX5A, PGLYRP2, DRC10, APH1A, CYRIA, TMIGD2, ZNF831, ZNF747, ZKSCAN4, PDE1B, USE1, RIN2, TSEN34, ZBTB7B, CTC1, ZNRD2, ASGR1, C3orf18, WDR74, CD84, PTCRA, SELPLG, MED22, C2orf42, TK1, LTBR, MS4A14, PCED1B, SMUG1, ATP8B3, EZR, TAF5L, ATG9B, CDC16, FBRS, MIER1, WDR6, AP2S1, YBEY, SVBP, BST2, PDCD5, TNFSF13, GHRL, BRD2, PDE6G, PRKAG1, TMEM51, IL1R1, EID3, NOP2, TMEM220, SCARF1, ELFN2, FBXO46, CD163L1, VGLL4, DCXR, FSCN1, NIBAN2, PHKG2, MYO1E, CCND2, RPS6KA4, TSPAN10, SF1, ZMYND10, SCAMP4, PLD4, HIGD2A, SPATA20, DUSP7, ANXA6, ANAPC5, PI16, ICOS, DDIT4, CHCHD10, ELK3, PTPRA, KIF3C, HLA-DPB1, KRTAP5-1, SEPTIN9, FICD, PIDD1, TNFRSF12A, TBC1D1, CD40, KLF13, TFR2, EXTL2, EXOC7, RASL11A, HAUS4, RHEBL1, ALG12, FAHD1, CSNK2B, ZNF853, GLMN, VIL1, TRAF1, PILRB, GNG7, MTERF4, NRP1, PCNX3, RGL4, CUL9, DOP1B, ANXA9, CYP11A1, SIGLEC9, ZNF653, ITGAL, NSD1, PURA, GDPD3, ATP9A, ECI1, POLD4, GALNS, CLIP2, ZNF205, GSE1, DNAJC6, SHC2, IL1R2, BMI1, ANXA7, DIS3L, PRXL2B, NRARP, LSP1, RAB44, FILIP1L, RAB43, TSPAN4, RFC2, APBA3, TUBGCP6, TRABD2A, SLC43A2, EHMT2, NLRP6, CPEB4, RAB11FIP5, ATP1B1, KMT5A, ENTR1, GPR68, HLA-DQA2, GPX3, HRK, LILRA1, DRC9, ARNT, SDSL, RPS6KL1, YPEL1, RBM23, CYTH4, WNT1, SKI, KLHDC4, PGAP6, USF1, PRPF8, DGCR6L, CD7, LCN8, ANKH, S100A4, CPSF7, CNNM1, RPS18, LPCAT1, C19orf18, SEPHS2, CLDN15, CACNA2D4, CCSAP, RNF220, FGFR1, LGALS2, LPIN1, CHCHD1, LMLN, KRT73, LRSAM1, HGF, TOLLIP, PNPLA7, EPS8L2, UCHL5, HELZ2, EEF2, EIF2B2, FKBP1A, RIC8A, RCN1, MTG1, PINLYP, MLC1, HLCS, DDAH2, PCBP2, TMEM53, EPHX4, SPAG7, GMEB2, SPCS1, TRIM65, STX16, ABHD16A, DMWD, KHK, RPS8, AGPAT2, ZBTB9, SMG6, MFAP3L, TIMM17A, ADAMTSL5, TNRC6C, TOB2, CHKA, SIM2, TMEM91, ZNF691, CD63, BST1, TIGD3, ADAM15, STIMATE, TNF, EOGT, NOD2, C2CD4D, CYB561D2, SMOC1, TNFRSF18, SHD, ETNK2, ZNF232, CCDC86, MEFV, LMO7, KMO, RASA3, MYO1G, ZNF19, CCDC71, FLOT1, GREB1, NAPRT, AGPAT1, ARHGAP1, RAMP3, QTGAL, LDLRAP1, IFITM3, ARL6IP1, MMP14, GCAT, ZNF239, FGFRL1, ZNF135, BEGAIN, VAMP1, ZMYM2, MICU1, ODR4, FASN, AXIN1, ACTA2, SUSD2, AHRR, METTL16, NTN5, GGA1, MINK1, OLFM4, ANKFY1, RAB7A, SLC61A1, ZBTB22, MYG1, SLC12A7, ISG20L2, MAJIN, WNT10B, FES, FBXL16, EXOSC2, SPG7, KRT2, SLC7A5, CLDND2, MXRA8, PIK3R5, TAFA2, HSPA1L, SCNN1A, TMEM222, SYTL3, GMPR2, NPRL2, UNC13D, PIP5KL1, SMYD4, TPCN1, CLDN9, PHACTR2, HPD, SKOR1, PFKFB4, PASK, FAM219B, QPCTL, SLC7A8, KRABD5, NFATC4, ANKRD11, ITM2C, CLMB, HEATR3, ZDHHC7, RPTOR, SCAI, SKIC2, FBF1, ATP5MJ, ABCA7, STX1B, PEAK3, SWSAP1, LOXL1, PCNA, TMC6, CD2BP2, MIB2, LIMD2, TK2, RPL12, RPL4, RCOR2, POFUT3, CYBC1, ZBTB2, EXOC3, MVB12A, CPSF1, RNF215, TESMIN, GAREM2, RORA, LRPAP1, PPARA, LPAR6, GRID2IP, PLEKHA6, ARL16, SLC9A3, RNF207, NAV1, TRIP6, SKAP1, DNAAF8, DSC2, BCAT1, CERS2, GPANK1, NEMP2, ACSF3, CD79B, TP53RK, SORCS2, ING1, SLAMF1, CMTM3, JPH3, DGAT1, SELENOT, PM20D2, STUB1, DHRS13, FTSJ3, MAP1LC3A, ABHD14A, NCKAP5L, FUCA2, TMEM33, CNIH2, APOBEC3G, CHRNE, PRSS33, PTMS, NUDT16L1, SLC35E1, NOP56, NFX1, EME2, AP3S2, FGF11, RRS1, PSMF1, TOP2A, CTNNBIP1, COCH, RHD, ADPRM, SLC39A3, ACADVL, KAT2A, MKNK2, TELO2, KIR2DL1, PDE4A, ZNF514, C1RL, TAP2, KIF26A, HNRNPUL1, CBX5, PRDM15, C6orf47, INTS3, LXN, CPEB2, FZD3, TBX6, TUBB4B, FAU, SYNM, SLC4A2, SCPEP1, DMPK, GPR20, CREB3L3, ZNF623, GALC, GRK2, ATG16L2, CDKN1C, GAPDH, SPRYD3, RALGDS, IGIP, SETDB1, C3orf62, DERL3, PPP2R5B, RER1, HSD11B1L, RUNX3, MRPL38, DNAJA3, DUSP8, TUT4, RPS29, CCDC57, CACNA2D2, NSUN4, VNN2, XPNPEP1, EEF1D, PWWP3A, VPREB3, SH3BP1, GFI1, CTDSP1, APOBEC3H, LIMA1, ABCA3, CEND1, B3GALT4, MTRFR, FAM120B, SPRTN, LDHD, EVA1B, POLR2E, SMTN, TIAM2, B3GALT2, CNR2, SCRIB, BMF, UNC45B, FAM53A, COPG1, PNKD, ACOT2, ZNF300, TAPBP, BMP8A, NTHL1, SLC2A5, SLC46A1, ZBTB12, SLC22A31, ZNF689, GNA12, CBX1, TCF7, VWA7, ANTKMT, LRRC14, MDC1, CUTA, CSNK1D, MUTYH, ERI1, TMC4, BICRA, PRPF19, CMTM8, ADM2, FXYD6, RPL29, ZNF266, GPR162, SLC49A3, PEA15, TRABD, HS6ST1, GPR19, ZSCAN22, NIPSNAP1, LENG8, MTA2, RGL2, EFNA5, GAL3ST1, LRRC8D, HLA-DQB2, SLC7A7, PLPP5, VENTX, STX12, STARD10, ATP6V0A1, NEURL4, TMBIM6, MED1, ZNF503, DXO, ITGAD, TMEM88, CHSY1, PEX3, ZSCAN26, AFF3, PTPN7, DTX1, GNAS, BORCS5, CORO2A, ZNF629, ITPR1, ADHFE1, PEX5, H3-3A, GNG8, ITGAX, PRRT1, LIM2, VPS37C, TMEM144, PRAP1, C1orf52, PLCL2, JSRP1, SLC2A11, PRDX5, PLEKHG4B, TINF2, TMEM106C, NAV2, NAP1L4, TNNC2, RIPK4, CAMKK2, DCTPP1, MLLT1, TUBB4A, EPHB6, EEF1A2, ABI3, NCF4, CLNK, ZFYVE9, ARHGEF28, PSEN2, NTSR1, PSD, CROCC, LRRC47, FAM32A, ARMH1, TPMT, THBS4, SLC50A1, EGFL7, STX11, CCR8, ZNF696, MTX1, IKZF4, SERINC5, SMARCD2, GNB1, CCDC78, C1orf54, NQO2, FOXO3, BAK1, SEC14L1, HES6, ERGIC1, FOXJ1, DPYSL4, RNPS1, MKRN3, B4GALT1, MICA, DDR1, NEU1, GNGT2, LARGE1, DHX34, ATP5F1E, KCTD11, P3H4, ZSWIM1, VPS52, MRNIP, AJM1, HNRNPA1, SLC17A9, QRICH2, RPL26L1, ARMC5, ZFAND2A, THEM4, RCN3, MROH1, MEIS1, CRAMP1, PPP2CA, NASP, CLP1, CARD10, MZB1, RAB40C, B3GALT6, NOS3, CS, CCND3, KLHL17, ARMC12, GPSM3, SUSD6, EIF3L, PTPRJ, TTYH2, NRSN2, TMEM181, WDR54, SLC2A1, JAK2, CDK9, NSD2, MGAT3, SYT15, EFCAB12, TUT1, MGAT4B, AIRE, ANKS3, GSDMB, MTCL2, S100A6, ORMDL3, SRPK1, TNS2, SKAP2, RPS16, MMP25, RAD51D, HOXA2, ZNF329, SDCBP2, CLIC4, SYT11, COTL1, RARA, C2, LAIR1, RAPGEF1, DVL2, NECAP2, REM2, PLSCR3, NUP133, IP6K2, COL8A2, SLC25A25, ARHGEF19, ATP6V0D1, LRCH4, UQCR11, SP1, PPP1R15A, RASAL3, DYNLL2, PITPNA, RNF122, ACOX1, CELSR3, PRDX1, ADIPOR2, KCMF1, ZNF860, ARID3A, LRRC27, NAA38, NCSTN, AQP10, NOTCH4, LPAR5, CCDC183, SCYL1, SDK2, SLC25A45, SCARB1, SEMA3C, SLC2A9, RPL34, TPD52L2, SLC46A3, OSCP1, TNNT3, TTC9C, RYBP, GID8, SLC25A42, DYRK4, AFAP1, HMGN2, C1R, FAM178B, RPL38, BAX, COL11A2, AGRP, GLT8D1, MPDU1, CCM2, ARF3, PSMB8, EMC1, LTAP1, C22orf15, CDK2AP1, IL32, MSH5, MED27, CFAP68, CD6, ZBED4, SUMF2, KIF19, COL9A3, STMN3, SPECC1L, TAS1R3, DGKE, S100A5, ITIH3, ZDHHC14, SERHL2, EGFL8, SEL1L3, HSD17B8, WDR82, HAX1, WDR24, FANCA, RGS2, TSPAN32, TMEM102, SFXN3, INPP5K, ARPC2, NDST1, NRCAM, C20orf203, FCMR, THEM5, LCN10, HPCAL4, STKLD1, CALY, KLHL36, EEIG1, SPATA32, ENGASE, LILRB1, BRD7, PPIA, GLRX2, ARAP1, ZNF579, TMPRSS9, UBE2G1, RANBP1, SFXN4, BDH1, RNF166, DAPK3, RDH5, AFMID, DRD4, P4HB, MAPRE1, CCT6A, CCDC106, HMCES, DRC2, RAB26, SV2B, PRSS16, KCTD5, PGF, EVL, PTP4A3, ZNF717, BICDL2, TUBA1C, LARP1, PROCA1, PLCH2, ZNF768, TAB1, YPEL4, SH2D2A, SPATC1, MOB3A, ASPSCR1, DTX4, EIF4B, PEX11A, INPP5E, ZBTB4, SHF, MROH6, ARL8A, ZNF789, PRTN3, RPL13, B3GNT7, CYB5D1, PIANP, CGREF1, NACAD, PAK4, CIAO1, TRAF5, PMEL, TDRD9, KRT72, IRF2, MCM2, APBB1, HOXB3, SPATA2L, UBALD1, ASCC1, TLCD1, ODAD4, MYL5, POMT1, NMNAT1, BCL2L1, DPH1, CELA1, ALDOC, NOL4L, MRTFA, GPSM1, GLS2, TERT, PLXDC1, CECR2, ABHD17A, MMEL1, CLTB, GAMT, NFKBIL1, RAB1B, WNT9A, MXD3, TMEM204, CD48, B3GNT8, SGSM2, HOPX, CMTM4, UVSSA, NLGN2, CENPX, ZNF775, OSBPL10, WDTC1, ARPC5L, CAPN5, KLF6, EFCC1, PRSS41, CACNA1I, RNF167, SNAPC5, ZDHHC11B, GABARAPL1, SEC24C, LRP8, MEX3D, NELFE, RHOF, TNFRSF1A, EVPL, PTK6, ACIN1, CHCHD2, FLI1, ARHGAP27, ROM1, GUCY2D, TJP3, SLC39A7, SERPINB6, TERB2, GTF2IRD1, SSH1, WDR90, LST1, ZFHX3, TRPC4AP, BYSL, TIMM44, PIK3IP1, CDK2, ZSCAN18, SEMA4B, NXF1, CCDC194, APOLD1, IFITM1, KCNAB3, VPS45, RAP1GAP2, UPF3A, CSAD, PPIL2, SERPINB9, SLC16A11, ARL4C, LAMB2, C20orf204, OPN3, DECR2, SLC67A2, MCRIP2, TTN, STX1A, SLC35E2B, KIF5C, ATP8B2, CPNE7, NRM, ASIC3, GPRIN1, ZNF584, CBFA2T3, ACAP1, PRSS21, AMFR, KNDC1, ZG16B, PATZ1, LDHAL6A, BBIP1, QSOX2, CD248, IMMT, VPS37D, NT5E, KLHDC8B, MLF1, PCTP, DOK7, PHF1, PSMB9, SIL1, SNAPC2, HPN, ITGA3, KCNN4, AAAS, LTBP3, ZNF880, SQSTM1, ZNF544, IRF4, CTSZ, GPER1, SLFN11, SLC4A5, TOB1, ABCG2, MIDEAS, CFD, CAPN15, HIVEP3, CCDC127, SYNGR1, RPS9, FUT2, OTOF, CTBP1, BIN2, PLCB3, ADAM8, MEGF9, GFER, MUC12, TACC3, ZNF785, ZC3H10, ANKRD40, TNIP1, ZNF365, SLC1A5, PTK2, PABPC4, FZD4, MNT, F11R, TMEM109, USP22, TOMM7, TNXB, TIPIN, PRR5L, SYTL1, LGALS1, TSLIG2, ACTR1A, KCNH2, SV2A, SLC35F3, GPD1L, ZNF142, PRR3, KCNN3, CSRNP1, SLC39A9, LDLR, IL10RA, CCDC17, TTC16, RASAL1, CTSG, DAP, SLC15A3, FKBP11, ZC2HC1C, ITGB2, SLC25A29, SLC23A2, NCK2, MAP2K5, EPHX1, SNED1, WASF2, FBXO31, GPT, TNNI2, NR2F6, SLC27A3, KIFC1, PGAP3, CD4, ZBTB38, USP10, USP4, HAGHL, FGFBP2, THRA, SEZ6, METRN, MINDY1, DYNLT1, ATP6V0B, PDCD6, MAP3K3, HLA-DMA, ZNF528, PKD1, NEFH, CLIC1, PLEKHD1, PPFIBP2, PLEKHO1, ZNF683, POLR2L, ABHD1, HLA-DOA, PRR29, ADAMTSL2, PTPRN2, ZNF385C, ABRAXAS2, AAMP, HNRNPH1, EIF2D, ZNF713, ZNF766, PACSIN2, SEC14L3, TAPBPL, ZNF710, ZNF500, BTBD19, ENO1, CDC42BPG, PYCR2, MAP3K11, CNOT9, DYNLT5, TPM3, TMPRSS6, RASGRP2, MELTF, TMEM225B, SEMA4C, BRK1, PPP1R18, BTLA, TMEM80, COPA, LRP10, KRT74, CARD11, CCDC88C, YWHAE, CRIP2, SLC25A35, VPS9D1, ESYT1, SDS, DCP1B, JPT2, CAPZB, LRMDA, BAG3, SP140, FTCD, POLR3E, MPV17, EFNA4, AK1, DNAAF2, MRPL51, SLC26A8, SP100, RXRB, MAPK8IP3, LRRC45, CARD9, CIITA, RPAP2, AHNAK, GET4, MUC6, OSBPL5, SLC35F6, C17orf67, RPL36AL, PCGF3, GPX7, NEK9, RNF216, H1-0, PNMA1, PLD3, GORASP1, MPP2, TRERF1, SDK1, MEAK7, TRIM7, TOR2A, SLAMF7, CIART, SCART1, HEMK1, LYPD5, RING1, NHLRC4, RPL3, PHPT1, EIF2AK4, GM2A, GPBAR1, MAP2K2, RGS10, SLFN12L, PFDN5, KIF2C, CD38, ZKSCAN5, LRR1, LINGO3, GALNT2, MYBL1, KCNH3, MANEAL, H2AC13, ZNF391, FAM111A, PTGER4, CHPF2, CDC73, RPS2, CD59, FKBP2, VAPB, SYNGAP1, TWNK, HECTD3, RGS12, CTSS, KIAA0513, FASTKD4, ATAD3C, ALOX15B, ZNF165, PPP1R13L, MPST, BTBD6, TNK1, NFATC2, CLEC16A, KIF13B, EFNA1, CAPS, FAXDC2, PDGFB, PCNX2, RGS1, RHBDL1, SLC24A1, GPR65, PPP3CB, MRPL54, CNNM4, MAP2K3, TCF19, KCNQ1, ZFP3, LGR6, TGFB1, EXOSC5, GADD45A, ENO2, ZNF155, PRDM1, LYSMD1, SMARCB1, MTMR11, RAB11FIP3, HOXA10, PLBD2, KAZALD1, VCPIP1, ISG15, TMEM11, HNRNPF, CCHCR1, MYO15B, ZNF652, ZSCAN9, AHDC1, FKBP10, NPIPA5, TSC2, HOXB2, RHPN1, PNOC, RARG, MS4A4A, GIPR, ABHD14B, LAPTM4A, PTCH2, MACO1, LAG3, PPP1R3E, ZDHHC3, CARNS1, FAM111B, DSC1, H1-10, UBXN10, C17orf107, MED20, TMEM50A, PLEKHG4, IFT140, DDX39B, DDX42, HAUS8, WRAP73, SLFN13, MAST2, ATF4, FAM171A1, FGR, KAT6A, PHF19, IFFO1, SIGLEC7, CLCF1, CA6, NYAP1, GTPBP3, MAP4K4, TMC8, GLIS2, IFI6, TMEM240, GPRIN3, MAPKAPK2, PPT2, CNTNAP2, AMZ1, AP2A2, COA8, CCDC24, SURF4, BORCS7, ZNF132, NKPD1, COQ8A, GIGYF1, LSM7, CKLF, DNASE1L2, HTT, MRPL28, MAP3K10, AIF1, C11orf24, RHCE, ZNF688, TTC21A, ZBTB7A, DAXX, DNAJC1, CALM3, C1QTNF3, STK39, TOP1MT, RNF157, CLDN7, PIGQ, NT5DC2, AXL, EPHB4, KIR2DL4, PAFAH2, WDR25, KAT8, ZC3H12A, MFHAS1, MTA1, SLC34A1, FKBP14, LRP5, GZMM, TTC23L, PLEKHA4, GFOD2, NACC2, HLA-DMB, TAP1, EML3, TRPV6, SPON2, LAT2, ADAMTS13, POU6F1, PRSS23, CD244, SELENON, CDC42EP3, PLK3, FCF1, SLC2A4, REEP6, DCAF8, BNIPL, ZNRF2, WFIKKN1, PIP4K2A, RUNDC3A, PILRA, SLC2A8, DDT, CERS4, CNTROB, F2RL3, LDHA, UNC119, CHRNB2, FBXW8, DIPK1B, SERPINF1, KIF1C, SLC16A3, C4B, RAB34, STXBP1, GABPB2, TAPT1, LY6G6F, PCSK4, ARRDC5, IGFALS, CYP2E1, CLSTN1, CASC3, AKT2, LTA, TIFAB, SACK1G, VAMP4, EXOC2, OR2B6, SLC16A13, MICOS10, ARHGAP35, SEC14L2, MTARC2, MMP23B, SP140L, SNX11, POMGNT1, DNAJB11, BBS2, PRPSAP1, UMODL1, MEAF6, GCN1, HERC5, LILRA6, PRPF3, ST6GAL1, SLFN12, PDE6B, COQ6, SAMD10, MAPK3, GDPGP1, IL6R, MAP4K2, BEST4, CD5, BSCL2, ENG, ME3, NEK8, DGKA, CLN3, TTC38, BICDL1, RGL3, MPIG6B, DHRS1, DGKQ, GRINA, HLF, PHF10, MIEF1, WBP1L, CDIP1, ADAT2, SMYD5, MYO1C, PCBP4, ABO, NAA16, TRAPPC1, DBP, METTL26, TRMT112, PEX10, LRCH3, MAP2K1, TGFBR3, ERICH1, PAFAH1B1, ANP32B, CDS2, ALYREF, ZNF581, CD28, JUP, MATK, RBP5, NKD1, CD27, LASP1, EBI3, ERMAP, CBLN3, CDK11B, EFCAB8, MPI, EBF4, HSD17B1, MACF1, CEBPE, IMMP2L, SH2D3C, BIN3, PLEKHN1
Column: epi-11-1487-s2.xlsx-Table_S18-Unnamed_1
Caption: Click here for additional data file

Paper: PMC6836223 (part 4 of 5)
